Gene lists read by software from the paper's tables and supplementary files (Rummagene). Names were converted to human gene symbols, whatever the organism studied; row order is not kept.

Genes (12): CD163 CD27 CD3E CD3G HLA-DRA IL1R2 IL7R KLRB1 MMP9 RETN S100A12 SKAP1
Column: fimmu-16-1700704.nxml-Table_2-Protein

Genes (16): CD163 CD177 CD2 CD27 CD3E CD3G FGL1 HLA-DRA IL1R2 IL7R KLRB1 MMP9 RETN S100A12 SKAP1 TXN
Column: fimmu-16-1700704.nxml-Table_3-Protein

Paper: PMC12746751
